Paper: PMC9441338
Source: Rummagene, which extracts columns of genes from supplementary tables. Genes are given as human symbols even where the study used another organism, and not in the table's order.

Column: main.nxml--Gene_name
Caption: by Hangzhou Youkang Biotechnology Co., Ltd. (Hangzhou, China). The primer information is listed in **Table 1**  Primers used in the real-time quantitative PCR assay of genesGADPHMRC2HSPG2COL11A1MGLLTUBACOL1ATHBS2COL12A1FABP
Genes (7): COL11A1, COL12A1, DNMBP, HSPG2, MGLL, MRC2, THBS2
